Paper: PMC9618568 (part 46 of 47)
Source: Rummagene, which extracts columns of genes from supplementary tables. Genes are given as human symbols even where the study used another organism, and not in the table's order.

Column: 41467_2022_34255_MOESM5_ESM.xlsx-URO1-Unnamed_0
Caption: Supplementary Data 2
Genes (2418): HIBADH, ABCA13, RC3H1, KLHDC10, CNOT11, SREBF1, PLEKHA1, MROH1, RNPS1, SLC7A2, SPATA6, SRRM2, ANKMY1, COL18A1, CTNNB1, ZNF282, FCHSD2, UBAP2, PABPC1, TBL1XR1, OTUD7B, DCAF1, C1orf159, HIF1A, GNAI1, PPP2R5A, CTNNBL1, BAZ1A, ROBO2, NEBL, ABHD18, GIT2, BABAM2, AP1S3, SCIN, MCF2L2, RAB11FIP2, WDR7, KIF5C, NFKBIA, CREB3L2, PAXBP1, FNDC3B, RAB3GAP1, DLG1, LRRC8D, RPRD2, GHR, HSP90AB1, MAPK1IP1L, WNK1, SRC, ZNF562, RICTOR, PITPNC1, IER2, TNRC6C, MLPH, TNRC6A, RIC1, REPS2, PRDM16, LSAMP, WDR72, TMC7, CCDC178, LANCL2, FILIP1L, EMP1, PACS1, GALNT11, ENTPD5, SGPP2, EVA1C, IFNAR2, CALM1, YWHAQ, TENM3, AP1G2, HDAC9, PITPNM2, ZNF462, CPEB2, MIPOL1, PSMD7, WEE1, SERINC5, PLEKHA6, ZSWIM4, DENND2D, ARRDC1, BMPR1A, SH3YL1, ARHGAP35, SIL1, TBC1D2, ACTB, STK38L, BAIAP2, DAAM1, STAU1, RAB12, GNL3, TXNIP, BNIP2, EFNA1, SATB1, LDB2, NPIPB15, JUP, ZDHHC13, CEP350, JPT1, CPQ, OVOL2, G3BP1, FA2H, MACF1, SRP54, MAML2, QSER1, POF1B, CRYM, SPIDR, DGKH, ZBTB7A, PABPC1L, IP6K1, BTRC, UBR1, ARHGEF11, MAPK10, SLC22A23, GRHL1, STK32A, ANKRD27, ARID3A, PPP2R2D, TPM1, TTC28, AGAP1, RNF180, GPC1, DCBLD2, SLC2A1, TOB1, GABBR2, PROM1, SNX31, ZNF486, GPRIN3, FRAS1, PPIP5K1, NFATC3, MAP4K5, BDH1, FOXK1, FAF1, EXOC4, CHL1, DHX32, ROCK2, DAPK1, PCDH7, XKR6, GOLGA2, SLC8A1, EPB41L4B, TC2N, EWSR1, KCND2, PIBF1, CABLES1, GMDS, TAF2, NCKAP5, KDM7A, ATP1B3, HOXD3, CCDC7, RNF19A, TOP6BL, SMYD3, FOXN3, SUPT3H, GALNT1, LGR4, MAP2, PNPLA2, ATP10D, DDX19B, NLGN1, HID1, KLHL13, TUT7, TNFAIP2, SPAG1, HLA-A, NOP58, NPIPB4, NAMPT, EDARADD, ABLIM3, L3MBTL4, DMXL1, NSF, MPZL2, SOX6, ACSM3, TEX9, NPIPB5, ACSF2, CCDC146, PJA2, EFCAB13, NR3C2, MCCC2, LDAH, TASOR2, MAST4, SLC45A4, PKHD1, MARCHF3, COL4A3, RANBP10, PPARA, KCTD1, CLCN5, ZBTB44, PCSK6, SLC11A2, UBR3, ITPR1, DPYD, AKAP12, COG5, ANXA2, CTTN, TMEM87B, PLEKHB2, ETFA, PTPN13, PGD, AMOTL1, SCARB2, EDEM1, KLF7, KLHL29, PLIN5, SPRED1, CARS1, FAM149A, CPSF6, AHR, ST3GAL4, CD2AP, PRKAG2, MORC3, GALNT18, TAPBP, ACVR1, PSMD12, PKN2, PTBP3, TFPI, KPNA3, TRHDE, DNAH7, PKP4, ARHGAP40, SOX4, RIPOR3, HHAT, PELI2, FAM227A, LCLAT1, FBXW4, EHD4, ITPR2, CD46, ARPC2, SPPL3, HGSNAT, EPB41L3, WWP1, CDH2, HIPK1, DMTF1, PHYKPL, SAMD4B, ARGLU1, ZDHHC20, STAT6, TRIM16, ATIC, MFF, ELF5, MAP3K9, FGF14, TBC1D8, SLC20A2, OSBPL5, ZNF208, HECTD4, FOSL2, AGPAT3, PRMT2, NIBAN2, NDRG2, ZNF420, MAL, GPATCH2, STK39, MCTP1, LRP6, TACC2, PTPRG, TBK1, HNRNPU, NECTIN4, LARP1, KDM4B, SLC1A1, UBA2, SAMD12, SEPTIN9, LRP1B, BLTP1, ANKRD17, STK33, STX16, MXD1, MBOAT2, PDCD4, TRPV6, TCERG1, ACER2, LMCD1, ANKRD6, ZNF552, PPP1R21, RAP1A, STRBP, PAPPA, TBC1D20, DENND2B, MPPED2, ZNF676, CREBRF, ESRRG, DCAKD, HLCS, GULP1, CDCP1, REL, CNTN3, CMSS1, PLD1, ASS1, CLASP2, NSUN6, SORBS2, AK9, GLDC, DHRS2, AEBP2, MED15, IFT80, GOLGA8A, PAG1, KMO, FNDC3A, IGF2BP2, TPK1, ZNF439, ELF1, ADD1, CFI, POGZ, RAB11FIP4, PRKCH, SPINT1, TRMT11, MKRN1, NDRG1, EIF4G1, BAIAP2L1, PALM3, STAU2, SYTL5, CAMK1D, KCMF1, TDRD3, ADCY9, OSBPL1A, CDYL, CSPP1, PIK3C2G, KANK1, MAST2, ALDH3B2, MGAT4A, KLHL2, TSPAN14, NPAS2, TOP2B, ZNF710, CD59, UNC13B, GOLGA3, PTPN1, MTAP, TTC7A, PTPN12, HDAC2, RASSF8, BPGM, WBP2, PPA1, RHPN1, CRYBG2, CCPG1, CLSTN1, MFHAS1, ZC4H2, SAMTOR, TMEM123, ASTN2, EIF2AK1, TNFRSF21, SESTD1, RBPMS, STAG2, PIGR, ADGRG1, ANKS1B, SRSF10, ZHX3, IRAK2, SGPL1, ZNF254, EML2, HPN, SERPINE1, KANSL1L, MAP4K4, MSRB3, NINL, SRPX2, EPS15, RAB15, GPC5, USP48, NOS1AP, FOXO1, ZBTB38, GALNT12, DLC1, MYOF, PDSS2, TBC1D32, HSPG2, ITGA2, GGA1, HDAC7, GTPBP1, JAZF1, AFF3, EZR, RANBP3, PLEKHG6, NHSL3, NNT, INPP4B, UVRAG, LIMCH1, SLK, SCOC, HPGD, CCNK, MGAT5, PRKD3, LYN, MSR1, KTN1, MTX2, PTGR1, CDH13, EXOC6, ZFX, RAI14, TJP2, ZNF682, IPCEF1, LRMDA, SFPQ, XPR1, CAPN7, RAPGEF6, ERBB3, R3HCC1L, PPP1R12B, PLEKHM1, MYLK, ARSJ, CSF2RA, ST3GAL3, HMGB1, IL10RB, KIAA1958, CPEB3, PDE3B, SGCE, PALLD, EFCAB14, AAGAB, UNC13C, USP12, USP40, MBNL2, DHRS3, STX18, RERG, LMF1, CELF2, SGMS1, GRIP1, DLG2, HTT, CARD14, DNAJC1, SREBF2, CLU, FERMT2, GTF2I, CTDSPL, BMPR1B, TAOK3, ATP6V1A, RHOU, MTMR10, ZNHIT6, TMEM165, ELL2, OSBPL3, ENC1, MGST1, HNF1B, PAX2, GSPT1, FAM110B, IGF1R, NEMF, IP6K2, ZFPM2, ANKHD1, RAB11FIP3, SSH2, HUNK, DIAPH2, SPTSSB, CRPPA, RBM47, KPNB1, GLIS3, COP1, STAP2, CCSER2, TET3, INTS3, PLCE1, CMYA5, CLINT1, ITGA1, TFDP2, GSE1, RTN3, CADPS2, ABL1, EIF5, CACUL1, NBEA, FAM174B, ZNF195, SIN3A, STAG1, CSNK1G3, RNF115, ATAD3B, DAPP1, STON2, NPC1, VPS8, ANKRD26, TNS1, TRPM4, JUND, FYB2, HADHB, CACNA2D1, IQGAP2, GLTP, IMMP2L, PTMA, ZNF608, DMXL2, DOCK11, PRKCE, DPP10, SMURF2, MDM4, ACSM2A, BCAT2, BAZ2B, NCEH1, ARHGAP10, TRIM14, DZIP3, WWC2, DDX42, FRMD4B, PIK3R1, KIAA1217, ARID5B, SPART, MAML3, SYNE1, CHAF1A, PATJ, SLC38A1, PTK2, CPSF3, RNF24, ENOX2, TVP23C, KAZN, RGS17, CTTNBP2, DSE, PPP1R9A, SORL1, SCAP, SMARCA1, DUSP16, PLEKHH2, PRTG, ARHGEF3, ST3GAL1, USP6NL, SLC2A13, TRMT44, FAM135A, GRB2, ARHGAP5, TNFRSF1A, MYO5A, GATAD2B, CAPN2, STXBP2, COBL, UBA6, MID1, CA12, LCN2, MAP3K8, SEMA3C, PRSS22, IFNGR1, CLASP1, COG6, DNAJB6, NPAS3, TENT2, PGCKA1, MRPS28, ATP8A1, TMEM178B, FAM168B, TNPO1, MAP3K21, LMTK2, PAX8, HYDIN, FBXL4, TJP3, KMT2E, RCAN2, EEIG1, PTPRJ, USP9Y, PSMA6, NRG1, ATR, RPIA, SEC14L1, CRIM1, TEAD1, BBS9, PTP4A2, ALCAM, PATL1, VEGFA, ANKRD44, RXRA, BRD2, STS, DCDC2, STYK1, ATOSA, NR4A1, PCNX2, GNAQ, ID1, IQCN, PHC3, ZXDC, LIMK2, CARD11, CHCHD3, CREB5, ADTRP, PON2, PABPN1, PMM2, MYO1B, PDXDC1, VPS53, EYA2, FANK1, NR6A1, BANP, CNGA1, SMARCA4, GCN1, UBE2D3, TMC4, CRISPLD2, CERS4, ABCC1, DISC1, UBASH3B, NHS, VPS41, CROT, SUGCT, MUC20, CEP128, ARHGAP6, TTC39B, RASAL2, TTBK2, SKAP2, SIM1, PLCG2, PIK3IP1, UBAC2, AMBRA1, ZC3H18, PRIM2, PPM1B, MBTD1, KRT19, DGKI, CNNM2, CD55, DNM3, RHOBTB1, ITGA6, MET, HEATR5B, ARHGAP26, BID, SHPRH, PI4KB, RASGRP1, TIMM23, ANKRD36C, ATXN1, ARRB1, LUZP1, UPK3A, URB1, ALOX5, ARHGAP44, SHROOM4, SLC9A2, TBX2, IL18, RBMS3, NAV2, MAN2C1, SLC35F5, CDH26, ITGB1, HES1, ARFGAP3, CDK17, DNAJC17, INTS1, PLEKHG7, TMEM184B, KAT6A, PRICKLE2, TIAM1, LRRC1, CAPN5, EPB41, TMEM51, TMEM41B, FRMD3, TMCC1, CACNA1C, HERC3, POLR2A, ARL15, RNF216, ZNF626, CDK8, FBXL20, HLA-DQB1, ADGRF1, JARID2, GAREM1, ANKS6, BATF, CLIP1, PRKAR1B, STK32B, ZNRF1, MUC1, C2CD5, ACOX3, KRT7, UGT2B7, LTBP3, KANSL1, IRF2BP2, PLEKHS1, PEX7, TMEM40, LNPEP, IGFBP3, SHTN1, SUFU, AKAP13, ATF6B, CRAMP1, BCAR3, CPEB4, TRAPPC9, CSNK1G2, NFIA, LYPLA1, CDR2, SNX30, PRUNE2, ZMYND11, COL8A1, PDE7B, CEP162, MAP3K5, ACTN4, LAMC2, DIS3L2, FOXP1, LETMD1, LTF, MEGF9, SDC1, HNRNPM, PSAP, TFCP2L1, NT5C2, SLC25A12, DAB1, KRT18, PDZRN3, NSD2, HDGF, ITGB6, FAT3, TACC1, ZC3H15, CFAP44, CHKA, DNM2, SYNE2, TBC1D14, ITM2B, CAB39, SNX29, CDC42EP5, SP140L, RGS10, CCNT2, CSNK1E, EVPL, FBXL7, FGFR1, SFXN4, CCM2, GPHN, CCDC148, EXT1, MTHFD1L, MAN1A1, SLC16A12, TRPC1, KRT8, RNF149, ZFAND3, EXOC6B, YLPM1, ELP4, NCOA3, SLC25A37, TBX3, BCL3, PDE4D, EHBP1, KLF5, HIP1, GAB2, FBXO11, ITGA3, FRMD4A, PLCB4, GNA14, TLK2, CRYBG1, RAB11B, RASSF5, CNN3, TSEN2, MRTFA, BICDL1, PIGU, ELF2, SDC4, GRHL2, NDUFV2, TSPAN15, YPEL2, RASSF6, ERP27, RUFY3, COL4A1, FGF13, MDM2, AASS, LHFPL6, TMEM182, RREB1, SQSTM1, ASPSCR1, PKD2, KALRN, PIAS1, GRB14, PRKACB, VPS51, PPP1R13L, CCDC169, SORBS1, NIPA2, CCDC149, THOC2, CFB, IKZF2, CLIC4, TOX3, SSBP2, FCHO2, PHLPP1, NPNT, CCNH, RPL36A, RIT1, SLC44A3, CLDN7, SYTL2, MCTP2, WDR48, SH3PXD2A, RRAGB, ACTN1, SH3GLB2, ANKRD36B, ACAP2, MYH9, CTBP2, TRAFD1, CP, ADIRF, PAM, EYA3, GRB10, PRKAA2, MOB1B, ANKFN1, IL6ST, N4BP2L2, CDC14B, TARBP1, MTSS1, ZNF121, THRB, WWC1, PAQR5, DNAJC3, PLA2G6, NUMA1, CHD9, ATP11A, CSGALNACT1, CAB39L, CAP1, NHSL1, OSBPL10, CAMK2D, DDX39B, CASP10, SLC39A11, LPCAT3, UBE2E2, BZW2, CCDC125, DCLK2, ABAT, TPCN1, C6orf132, INPP4A, PRRC2C, LYPLAL1, TRAPPC10, BCAS1, GNAI3, TRPM7, STK40, CERS6, WASHC4, MAPK8IP3, GINS3, TRERF1, MYO3B, USP46, ALDH1A2, CSAD, MICAL2, LMBR1, KCNT2, MYO9B, TRIP10, INSR, SLC4A7, AK3, CBFB, SPIN1, SOS2, CDKAL1, WDR43, MYL6, EFHD2, RAB8B, MAP3K4, RPL22, DOCK3, NEDD4L, FOXJ3, RNF213, CTPS1, CRLS1, CLEC2D, IL1RN, ZFP64, STX8, CASK, SNTB1, ANKRD12, IVNS1ABP, FBXW7, CSTPP1, CGNL1, HS6ST3, MED13L, MAGI2, RC3H2, NEGR1, EGLN3, SMAD4, UVSSA, CENPP, CDKL5, DUSP5, ELOVL6, EIF2AK2, PLEC, MYO1C, ERBB2, RUNX1, RBFOX1, C3, ETS1, CNKSR3, COG3, NCOA7, PIK3C2B, CDC42EP4, TMED3, ARID2, SNX13, CREM, EIF4G3, KNOP1, SLC14A1, DDX52, HS3ST1, RAC1, DDAH1, GPR137C, TRIM24, PRKD1, WLS, PACRG, SMARCA2, KDM3B, PRMT3, CCDC198, ZFP36L2, RELB, SPOPL, ZDHHC17, ANTXR1, EPB41L5, BTBD9, RASEF, ZNF217, SLC26A7, DYNC2LI1, CNTLN, HNMT, SUSD1, PTK2B, CPAMD8, RAP1GDS1, CDS1, TMEM63A, KIF16B, ASCC2, KHDC4, SCAF11, ERGIC3, AP2B1, DAP, VMP1, SH3BGRL, EPB41L1, GCNT2, SLC49A4, ZNF277, ACSL4, VTCN1, ASB3, HSPA4, FNIP2, NCOA1, SGIP1, C6orf62, PPFIBP1, UACA, FANCC, DNAH5, MKNK1, TMC6, KSR2, ZNRF2, DCLRE1C, PROM2, CCN2, RAI1, ADGRG6, VAV3, UBAP2L, P3H2, UTRN, DOCK4, DSCAML1, CLYBL, TSC22D2, GRK3, KCNC3, DCTN4, TRIM11, SMURF1, EPAS1, RASSF7, PRORP, VCL, ERC1, RBIS, MARK2, CHMP4B, MTUS2, SLC25A33, ATF7, ATG2B, RGL2, BMAL2, FAM3B, PNN, PLEKHG4B, PLXNB2, R3HDM1, GASK1A, POLR3B, OXSR1, COBLL1, ANXA3, TEAD3, CAPZA2, C3orf52, HIVEP2, PKD1L1, RPLP0, SLMAP, RAB10, PIM1, MITF, REEP3, SCUBE2, GFOD2, ASXL3, TMTC2, MYH14, HPCAL1, ERBB4, PAK4, HIPK3, B4GALT4, UPP1, VSIG2, SBNO2, AP3D1, PDGFC, GLCCI1, TNFAIP3, CAPN13, IDE, NEDD4, RECQL5, ANP32A, ZNRF3, INPPL1, RALBP1, OSBPL2, ADK, RNF150, THSD7A, TRIM27, IKZF3, FARP2, BAZ1B, RELA, DDIT4, MGST2, ITPKC, ST14, CDH1, MB21D2, TNFRSF19, RIPK2, ASAP2, NAALADL2, POLB, FBXL2, ARL17B, CHD2, SLC38A2, DCAF10, SBF2, IFT88, PUDP, KCNQ1, ARHGEF26, MEIS2, TBC1D4, PSCA, PTPN14, FDFT1, PSMA5, KCNB2, SHANK2, FGFR2, KIF13B, EPB41L4A, TMPRSS2, UTY, ITGA9, FAM171A1, SUPT6H, AOPEP, ELOVL7, KIF12, TRPM3, ANKRD46, MKNK2, WBP1L, VCAN, UBC, SWAP70, NSD1, TIA1, SP110, EHMT1, TMEM238L, RAPH1, CD9, ACADVL, RFX2, ATF3, FHL2, HSD17B4, ADAM10, PCSK5, ATXN7L1, PCDH1, ILF3, PLCL2, RALGAPB, PRDM2, MYH10, ARHGAP27, EXOSC10, ZNF827, MLH3, COPA, MAGI1, MICU3, SCN2A, RDH13, FNBP1, RNMT, CASR, CYS1, TNFSF10, PTPRM, ZEB1, IDH2, PABPC4, GBE1, RAB27B, NPHP3, MGMT, UBE2W, UGCG, RBMS1, PLXDC2, MACROH2A1, ARHGAP30, ABCF1, ATM, ADGRA3, EPC2, ABL2, KDM3A, NEK10, TNK2, PDE1C, ABI2, SLC25A13, CALD1, FAF2, ATP8B1, BAZ2A, NAA25, ITSN2, FARP1, PTPRE, KCNIP4, CCDC50, PDS5B, MEAK7, ITGAV, NTN4, MICU2, PRICKLE1, BACH2, RAPGEF1, GRHL3, LAMC1, CEP170B, RAB20, ZNF133, PIK3R3, TSHZ2, PLCB1, MYO9A, VWA8, INPP5A, ATP1B1, YEATS2, PTGES3, PBX4, SPP1, PRPF40A, CD44, SPICE1, SPIRE1, ERO1A, SPSB3, TMTC1, IQCJ-SCHIP1, RARRES1, ATP6V0A1, CELSR1, RERE, KRABD1, PAQR7, TUT4, KYNU, FNBP4, HNRNPH1, FBXW10B, SPTLC2, ABLIM1, SLC37A1, SAMD4A, NXN, TNFRSF10B, RHBDL2, YTHDC1, SH3TC2, PLEKHA7, NEK1, RGS12, KDM5B, TPST1, IFNGR2, MYO1D, RAD23B, PRKN, UHRF2, SLC25A29, S100A6, TBC1D22A, CAPG, H3-3B, PRPF38B, GMEB1, FGGY, ATP9A, KIF26B, HOOK2, GLMN, TMEM184A, CDK19, TMEM163, ANGPTL4, ZC3H12B, EHF, PDXK, LRRK2, GSK3B, PHTF2, RAB1A, BEND7, MCL1, EBF1, PAPSS2, CDC42SE2, TRAF4, TAF3, SMARCC1, MYCBP2, SLC12A1, AIF1L, SNX6, GSDMB, ETV6, LYST, STXBP6, SLC15A2, USP7, ZNF292, PWWP2B, ENOX1, DHX15, TTLL3, ARHGEF12, TTC14, SLAIN2, ATP1A1, PDK4, FAM3D, PTPRF, TRIM56, SLC43A2, ABHD2, DAPK2, CTNND2, PIK3R4, SLC2A6, NFIC, SGMS2, TRIM33, BMPR2, TMEM87A, PBX3, PTPN4, FHAD1, DMD, PDZD8, CCDC12, EXOC7, CD96, COL28A1, LRP11, PTH1R, TMC1, GDA, PPP2R3A, IQANK1, CD74, SERINC2, ELF3, RCOR3, TMC5, WDR4, FGD4, LRBA, H2AC6, PIP4K2A, DENND5B, NEO1, MAFF, PCNX1, XPO4, FAM168A, CADM1, PCGF5, GBF1, SMAD3, PDCD6, SH3RF1, SNTB2, ATF6, NPTN, SCNN1B, NECTIN2, RHEX, WASF2, FREM1, PEAK1, WSB1, SNRK, TIMP3, CGN, OSBP, MYEF2, SPINT2, CCNG2, PPP3CC, SAT1, CAPN1, CDC14A, ANXA4, SLC16A7, TRIT1, ATG10, EPB41L2, CCNJL, SCYL2, PIP5K1B, ATP13A3, RSF1, C12orf75, RNF217, SYT17, NET1, VPS13C, MEF2A, PLIN3, CDK14, IFNAR1, ATAD2B, MGLL, SLIT2, ANXA11, RBBP8, LIMS1, DNAH14, GPRC5A, FHIP1A, ATXN2, ABCD3, SPTLC1, PPP3CA, ARB2A, PGS1, PPP1R12A, FRMPD4, LCORL, TAF1B, KLF12, PLPP3, RABEP1, HOOK3, TMEM232, CRACR2A, DNAJC5, BCL2, RASA2, MED25, TGFBR2, LRRIQ1, NR3C1, NBEAL2, ITCH, GPATCH2L, ZFP36, MACC1, FOCAD, MIDN, ARHGEF28, AGPS, VRK2, SECISBP2L, TCF3, DISP1, STK38, TANC2, PITPNB, CMTM4, ARID4A, UBE2E3, FEZ2, TBC1D19, YARS1, SMIM8, ITGB8, AHCTF1, CYSTM1, ZNF91, RABGAP1, ZBTB16, GLS, CRACDL, ESYT2, NOL4L, DDR1, WDR33, GK5, GPR160, RAP1GAP2, ANXA1, TOX, SNCG, HM13, CDKL1, SFMBT2, SLC9A8, GAN, WWTR1, LRSAM1, SLC16A5, PTPRK, TAF15, TASOR, CTNNBIP1, SEPTIN10, PIK3CB, ABTB2, AGFG1, ARFGEF2, TMCO4, PLOD2, TLN2, NDUFAF5, PCED1B, KCNJ16, DACH1, ATP11C, LRP2, NUP98, MYO6, ACACB, PLCH1, TENT4B, PDZD2, EIF4A1, SLIT3, RNF11, S100P, RRP12, LCOR, ANXA7, ZNF117, IFT43, EPC1, AIG1, DTNA, PCDH9, VEZT, ZEB2, ABHD12, RIN2, PCMTD1, PHACTR4, TNIP1, PCLO, B3GNT5, ABHD17C, BMERB1, ATF2, STAT5B, CASZ1, SOX5, SIK3, DSTN, LRRC4C, FIGN, SULT1C2, MRPL33, CCT6A, SEMA3E, ATRN, PUM1, R3HDM2, IMMP1L, ZC3H12C, P4HB, DTX4, FRK, SGK3, UPK1A, SESN3, EPHA7, CNOT6L, SETBP1, GSTO2, CCAR1, SKI, TULP4, TPM3, RORA, BICDL2, TCF4, EPN2, NUP214, SRGAP3, STK24, RAB3IP, VPS37B, SH3GLB1, KITLG, MAP2K5, CLIC6, AUP1, CCSER1, MTCH1, MALT1, PLXNB1, CHSY1, DENND1A, LGALS3, SLC16A10, B4GALT1, TMEM116, FASN, ACACA, LYPD6B, GRAMD1C, FMNL2, SH3BP2, STN1, RPTOR, STAT1, TTC6, SVIL, HSPA12A, TGFBR1, DOCK5, RPS6, ELOVL5, MSH3, ATP10B, NFIB, TLE4, BICRAL, PTH2R, LARGE1, ACOXL, SSH3, SFMBT1, USP3, TRIM62, PARP4, CCNL2, MBNL1, CHD3, PCNX4, ARHGAP23, ARHGAP24, FGD3, TCF7L1, FYCO1, AGBL4, PPP4R1, AP1B1, FBLIM1, SMIM14, MTUS1, SGPP1, GSR, GARRE1, ARMC9, AHI1, CDK6, SINHCAF, PHF3, IGFBP7, KIF27, LARP7, ARFGEF1, PILRB, TTC8, RBMS2, HSP90B1, ARHGEF38, BHLHE40, PLAGL1, ADSS2, RRBP1, CYRIB, EVI5, UXS1, PICALM, ARAP2, AGTPBP1, MCCC1, RUSC2, TANGO2, ECHS1, BLNK, ZCCHC14, ZNF438, ARHGAP32, BRAF, CATSPERB, SMG5, PARD3, HUWE1, LPIN2, TGFA, CSRNP1, TSLIG1, OFD1, MIPEP, NR2F2, TRAF3, ZSWIM7, TSPAN5, GRB7, QSOX1, ITSN1, RABGAP1L, NBPF12, ABCB1, CYP20A1, TTC9, MMP7, APBB2, PHACTR2, KCNJ3, PPARG, SYT16, CDC37, CORO2A, UBE2I, CFAP69, UFL1, ZC3H12A, CCND3, ESRP1, NOX4, HIVEP1, MYO5C, PPL, MTHFD2L, SUGP2, GAK, AKAP8, REV3L, LIPH, SEMA6A, FAM107B, TASP1, MKLN1, CLMN, MAP7, TBC1D16, ARPC3, UBE4B, TRABD2B, PBRM1, MYO15B, ZMIZ1, ADAM22, MIA2, CBLB, FBXW11, GOLM1, CYFIP2, DEPTOR, CEP85L, SND1, TNIK, HRH1, VOPP1, NCOR2, TRIM22, RAB40C, MACO1, PLCL1, ESRRA, SOD2, DHDDS, NFKB1, PUM3, ETV3, TCF7L2, ODF2L, TMEM45B, RB1, SUSD6, ENOSF1, OSBPL9, ZC3H3, PBX1, COMT, ARHGEF10, TRPS1, PPM1H, DST, F11R, RPL13, PARD3B, NRG4, GATA3, EIF3L, KIF1B, HMGXB4, NAP1L4, DNM1L, THBS1, COL22A1, B2M, TOM1L2, LATS2, RASA1, ID2, USP47, ULK1, ARHGEF7, FREM2, QTMAN, TSC22D1, SPG11, PRELID2, ASPH, CNTN4, ECD, GLG1, TANGO6, COL4A2, LIFR, SP3, RAB4B, MPP7, PDE3A, ZBTB7C, PER3, IQCB1, APBA1, SNW1, DCAF8, MPDZ, WDR45B, SEPTIN11, MSN, ASCC3, CDC50A, CPNE8, CDIN1, SH2D4A, CCNC, CCDC85C, ATE1, TMOD3, PHLDB2, BHLHE41, ZNF66, MAGI3, A2ML1, UGGT2, STIM2, ABCC4, ZDHHC14, HPS4, STRN3, KLHDC4, OGDH, PDE1A, CDC42, DYNC2H1, CHD1, FMN1, EGLN1, JADE1, CHD6, PLPP1, PARP14, CDH6, ASAH1, ATXN10, RPH3AL, NEDD9, RANBP17, FKBP5, SPSB1, SPINK1, PALM2AKAP2, KDM1A, SIK2, SPOP, CNDP2, AP1G1, APP, YBX3, CCDC30, HOXB3, COL9A2, WIPF2, COL5A2, DNAJB14, ZNF737, NIPAL1, VAV2, TRIM8, TMBIM6, CRY1, ZNF398, PTPN2, TNFRSF11B, HACD3, PAFAH1B1, DLGAP1, SPIRE2, IGSF11, PDE5A, MYO5B, ANO6, TBC1D1, SUN1, AHNAK, ARHGAP42, KIAA1328, GALNT2, ERRFI1, NRG3, TMEM14B, HDAC4, ANKRD13A, CORO1C, USP15, ETNK1, PAPPA2, OXR1, ARHGAP29, FTH1, LRCH3, GALNT10, ICA1, FUT3, GK, EIF3B, HNRNPLL, SEMA4B, BBOX1, NUFIP2, XBP1, KIFAP3, GPD2, SGSM1, MAP3K14, BTBD7, NMD3, PLEKHG1, RAB28, LTBR, TFRC, PUM2, FER, PEX14, ARMCX4, FSIP2, CMTM8, CUL5, MICAL3, ATP2C2, LTBP1, TPM4, PLS1, ZYG11B, ZFHX3, SCLT1, NFAT5, GTPBP4, MSI2, MTA3, PIM3, CEP170, NALF1, SHROOM3, ZFP36L1, NRP1, CBLC, PLS3, RETREG1, GPC6, JAK1, DCDC1, ACVR2A, PPARGC1A, EML4, PI4KA, SPNS2, CCNI, TMEM181, KPNA1, OPHN1, BANK1, TCEA1, ST6GAL1, ADGRL2, CTNND1, GPR107, ZBTB35, EGR1, FHOD3, CANX, TNC, PFKL, RNF38, SH2D3A, ZC3H13, PDE10A, RHOBTB3, RSRC1, CEMIP2, IL4R, RDX, CAPS, RTCB, LRCH1, STAT2, ATP11B, DTX2, RPS4Y1, FAM13B, PPFIBP2, CSTB, MYO1E, ZNF326, DPP9, ARFGEF3, ARHGEF10L, ADAMTS9, COL4A5, AGRN, KIAA0825, KIRREL1, GAPDH, GADD45B, SLC20A1, GDF15, SCAF8, RALYL, UNC13D, PPP2CB, GBP2, SLC8B1, NOTCH3, GIPC1, NPM1, HP1BP3, MCC, SNED1, ALAS1, BICD1, CDC42BPA, TTC39A, ORC4, CHFR, WDR35, FAM53B, SCMH1, ADAMTS17, SPG21, ANK3, SULF1, SH3GL1, SLC44A4, RANBP9, KIZ, LNX1, KCTD8, CTNNA1, SHROOM1, ZBTB40, SLTM, ENAH, FUBP3, ABI3BP, SRPK1, RASGRF2, FAM20C, ZMYND8, USP54, BMP2K, PSD3, SECISBP2, LRP5, ROR1, SCP2, CCNL1, ERGIC2, TM9SF3, PTTG1IP, NSUN7, RPS6KA2, FAR1, KCNK1, SNX25, CEP112, OSMR, SPATA13, TUFT1, TMBIM1, GALK2, BCKDHB, ANKRD13D, TSGA10, FXYD2, PARD6B, HK2, EPS8L2, INTS6, CXADR, DCAF6, PRKG1, RNF13, ZBTB20, ZNF440, CAMK2G, TESK2, TMEM117, LDAF1, RTN4, ENGASE, NRIP1, BNC2, RIOK3, FBXO32, ENO1, SPTLC3, RSRC2, STAT3, FTO, ARNT, MTMR1, THSD4, DPY19L2, KCP, FOXO3, HERC1, SAMD5, RELCH, SKIL, PDLIM5, NNMT, CPVL, PTAR1, CAMTA1, ROBO1, PGPEP1, VPS35L, STEAP2, PELI1, RARG, EIF2AK3, MAP3K1, TTLL5, PDE9A, KCNS3, RFFL, GCNT4, RAB11FIP1, RALGAPA2, VGLL4, ARRDC3, RALA, MIOS, VEPH1, ADAMTSL3, ARHGAP18, SPATS2, PAWR, BMF, CEP192, CX3CL1, EMC2, DDX6, ASXL1, PKM, POLK, STARD13, SRSF11, ACSL5, NDFIP1, LEMD3, PHF21A, GTF3C2, TLE2, LYPD6, SLC14A2, WWP2, SDCCAG8, ACER3, IRF3, SH3PXD2B, GALNT14, SH3KBP1, SCCPDH, DCAF5, MACROD1, ZNG1E, ZNF394, MTMR8, PSME4, PPP2R5C, CDK10, MTR, PDE8A, SRRT, KIF13A, OSBPL8, CUEDC1, PPTC7, LMO7, ZNF331, ACTR3, CACNA2D3, EIF3A, ZFAND5, SLC44A2, KPNA4, SDC2, DGLUCY, LRRC28, ACOX1, FOXP2, RAB14, CPM, XYLT1, MPZL1, PTGER3, SYMPK, SIDT1, ZCCHC17, DOCK8, EIF4G2, ZSCAN18, LONRF1, TERF2IP, DDI2, HLA-C, UBALD2, RHPN2, STRADA, LAMB1, FUT9, CHD4, CYB5A, BICC1, DNAJC15, DOCK6, GNG12, NRF1, ATL2, AFG2A, SMAD1, LARP4B, ITFG1, TRAK1, CCN1, UBE2D2, TANC1, BIRC3, C2CD2, GCLC, CNOT6, NT5DC1, LLGL2, AHCYL2, MAP7D1, TGFBR3, ATXN2L
